Source: Rummagene, which extracts columns of genes from supplementary tables. Genes are given as human symbols even where the study used another organism, and not in the table's order.

Genes (186): ABCA3, ANTKMT, ARHGDIG, ARMC12, AXIN1, B3GNT2, BAIAP3, BCL11A, BICDL2, BNIP5, BRICD5, BRPF3, C16orf90, C1QTNF8, C2CD4C, C6orf89, CAPN15, CASKIN1, CCDC154, CCNF, CCT4, CDC34, CDKN1A, CHTF18, CIAO3, CIMAP1D, CLCN7, CLDN6, CLDN9, CLPS, CNOT6, COMMD1, CPNE5, CRAMP1, CREBBP, DECR2, DEMA1, DNASE1, DNASE1L2, E4F1, ECI1, EHBP1, EME2, ETV7, FAHD1, FAM161A, FBXL16, FGD2, FGF22, FKBP5, FLT4, FLYWCH1, FLYWCH2, FSTL3, GFPT2, GNG13, GNPTG, GZMM, HAGH, HAGHL, HCFC1R1, HCN2, HS3ST6, IFT140, IFT38, IGFALS, IGFBP7, JMJD8, JPT2, KCTD20, KREMEN2, LHFPL5, LMF1, LUC7L, MAPK13, MAPK14, MAPK8IP3, MAPK9, MCRIP2, MEIOB, METRN, METTL26, MIER2, MISP, MLST8, MMP16, MMP25, MRPL28, MRPS34, MSRB1, MTCH1, NAA60, NDUFB10, NHERF2, NLRC3, NME3, NME4, NOA1, NOXO1, NTHL1, NTN3, NUBP2, OR1F1, OR2C1, OTX1, PALM, PAPOLG, PAQR4, PDIA2, PDPK1, PEX13, PGAP6, PGP, PI16, PIGQ, PKD1, PKMYT1, PLPPR3, PNPLA1, POLR2B, POLRMT, PPARD, PRR35, PRSS21, PRSS22, PRSS27, PRSS33, PRSS57, PTX4, PXT1, RAB11FIP3, RAB26, RAB44, REL, RHBDL1, RHOT2, RNF126, RNF151, RNPS1, RPL10A, RPL3L, RPUSD1, SANBR, SCGB3A1, SHC2, SLC26A8, SLX4, SOX8, SPMAP2, SPSB3, SRPK1, SRRM2, SSTR5, STK38, STUB1, SYNGR3, TBL3, TEAD3, TEDC2, TELO2, THOC6, TIGD7, TMEM17, TMEM204, TNFRSF12A, TPGS1, TRAF7, TRAP1, TSC2, TSR3, TULP1, UBE2I, UQCC4, USP34, WDPCP, WDR24, WDR90, WFIKKN1, XPO1, ZNF174, ZNF200, ZNF205, ZNF213, ZNF263, ZNF598, ZSCAN10
Column: Table_1.DOCX-0-Gene_name
Caption: chromosome position, start and end, gene name and Ensembl Gene ID were provided in **Supplementary Table S1**  Click here for additional data file

Paper: PMC8440853
